Gene lists read by software from the paper's tables and supplementary files (Rummagene). Names were converted to human gene symbols, whatever the organism studied; row order is not kept.

Genes (9): GAPDH HBA1 MDH2 PIP PRSS2 RPL15 RPL18 UBA52 VTN
Column: v1.xml-Table_1-Symbol

Paper: PMC12776367
